Paper: PMC6685519
Gene lists read by software from the paper's tables and supplementary files (Rummagene). Names were converted to human gene symbols, whatever the organism studied; row order is not kept.

Column: koni-08-09-1617588-s001.xls-Table_S4-Table_S4_The_expanded_IFN-γ-induced_immune_18_gene_signature_defined_by_Ayers_et_al
Caption: Supplemental Material
Genes (18): CCL5 CD2 CD3D CD3E CIITA CXCL10 CXCL13 CXCR6 GZMB GZMK HLA-DRA HLA-E IDO1 IL2RG LAG3 NKG7 STAT1 TAGAP

Column: koni-08-09-1617588-s001.xls-Table_S5-Table_S5_The_T_cell_Inflamed_18_gene_signature_defined_by_Ayers_et_al
Caption: Supplemental Material
Genes (18): CCL5 CD27 CD274 CD276 CD8A CMKLR1 CXCL9 CXCR6 HLA-DQA1 HLA-DRB1 HLA-E IDO1 LAG3 NKG7 PDCD1LG2 PSMB10 STAT1 TIGIT

Column: koni-08-09-1617588-s001.xls-Table_S7-Table_S7_List_of_housekeeping_genes_adopted_in_the_gene_expression_normalization_procedure
Caption: Supplemental Material
Genes (10): ABCF1 G6PD NRDE2 OAZ1 POLR2A SDHA STK11IP TBC1D10B TBP UBB
